Paper: PMC7614330 (part 1 of 2)
Source: Rummagene, which extracts columns of genes from supplementary tables. Genes are given as human symbols even where the study used another organism, and not in the table's order.

Column: EMS171839-supplement-Supplementary_Table_9.xlsx-44161_2022_183_MOESM10_ESM-gene
Genes (1541): AADAC, ABHD17A, ABHD18, ABI3BP, ABLIM1, ABLIM2, ABRACL, ACACA, ACP1, ACSL4, ACTB, ACTC1, ADAMTS15, ADAMTS3, ADAMTS5, ADAMTS6, ADAMTSL1, ADH1B, ADIRF, ADSL, AFAP1, AFF1, AGAP1, AGBL4, AHCY, AHCYL2, AHI1, AHSP, AIF1, AKAP12, AKAP13, AKR1A1, AKR7A2, AKT3, ALAS2, ALDH1A3, ALKBH7, ALOX15, ALYREF, AMBRA1, ANAPC11, ANK3, ANKHD1, ANKRD17, ANKS1B, ANKUB1, ANP32A, ANP32B, ANXA2, ANXA3, ANXA5, AOPEP, AOX1, AP2M1, AP2S1, APBB2, APEX1, APLP2, APOD, APOE, APOO, APP, APRT, AQP1, ARAP2, ARF1, ARF5, ARFGEF1, ARFGEF2, ARHGAP18, ARHGAP24, ARHGAP44, ARHGEF10, ARHGEF28, ARHGEF3, ARIH1, ARL15, ARL2, ARL4A, ARL4D, ARL5A, ARL6IP1, ARMC9, ARMH3, ARPC1A, ARPC2, ARPC3, ARPC4, ARPC5, ASPN, ATF7IP2, ATG7, ATOX1, ATP13A3, ATP5F1C, ATP5F1D, ATP5F1E, ATP5IF1, ATP5MC2, ATP5MC3, ATP5MF, ATP5MG, ATP5MJ, ATP5MK, ATP5PF, ATP5PO, ATP6V0C, ATP6V1F, ATP6V1G1, ATP8A1, ATP8B1, ATXN1, ATXN7L3B, AUTS2, AXL, B2M, B4GALT1, B4GALT5, BABAM1, BABAM2, BACC1, BAD, BAIAP2L1, BANF1, BASP1, BBLN, BBS9, BCAM, BCAS3, BCL6, BCL7C, BDH2, BEX1, BEX3, BEX4, BHLHE40, BICC1, BICDL1, BIRC3, BIRC6, BLOC1S1, BLTP3B, BLVRB, BMP3, BMP4, BMPR1B, BNIP3, BOD1, BORCS7, BRAF, BRD3, BRI3, BRK1, BSG, BTBD9, BTF3, BTG1, BUD31, C11orf58, C12orf57, C18orf32, C19orf53, C1QL1, C1QTNF4, C1R, C1RL, C1S, C1orf122, C3, CA1, CA12, CA9, CACHD1, CACNA1C, CACNA2D1, CACNA2D3, CACYBP, CADPS2, CALB2, CALD1, CALM1, CALM2, CALM3, CALR, CALU, CAMK1D, CAMKMT, CAMSAP2, CAPNS1, CARMIL1, CASK, CAV1, CAVIN1, CAVIN3, CBLB, CBX1, CBX3, CCDC91, CCL2, CCN2, CCND1, CCND2, CCNI, CCT2, CCT3, CCT4, CCT5, CCT6A, CCT7, CCT8, CD14, CD151, CD320, CD55, CD59, CD81, CD99, CDC42, CDC42BPA, CDC42EP5, CDH13, CDK14, CDK17, CDK2AP1, CDKAL1, CDKN1A, CDKN1C, CDR2, CDV3, CEBPB, CELF2, CEMIP2, CENPF, CENPP, CEP112, CFAP298, CFAP68, CFAP69, CFB, CFD, CFH, CFI, CFL1, CFTR, CHCHD2, CHCHD3, CHD3, CHD4, CHI3L1, CHID1, CHLSN, CHMP3, CHMP4A, CHMP5, CHRM3, CHST11, CHURC1, CIAO2B, CIRBP, CKAP4, CKB, CKM, CKS1B, CKS2, CLASP2, CLDN1, CLEC11A, CLEC16A, CLIC1, CLIC3, CLIC4, CLPP, CLTA, CLYBL, CMTM4, CNKSR3, CNN3, CNPY2, CNTNAP2, CNTNAP3B, COA8, COBL, COBLL1, COCH, COG5, COL11A1, COL14A1, COL18A1, COL26A1, COL2A1, COL4A1, COL4A2, COL5A1, COL5A2, COL6A1, COL6A2, COL6A3, COL9A3, COMMD3, COMMD6, COMT, COP1, COPE, COPS9, COPZ1, COX14, COX16, COX4I1, COX5A, COX6A1, COX6B1, COX6C, COX7A2L, COX7C, COX8A, COXFA4, COXFA4L3, CPA4, CPB1, CPE, CPEB3, CPEB4, CPNE5, CPXM1, CRABP2, CRADD, CREB5, CRIM1, CRIP1, CRTC3, CRY1, CSGALNACT1, CSNK1E, CSNK2B, CSRP1, CSRP2, CSRP3, CST6, CSTB, CTDNEP1, CTSC, CTSD, CTSH, CTSL, CTSZ, CTXN1, CUEDC2, CUTA, CUX1, CWC15, CXCL1, CXCL14, CYBA, CYP51A1, CYSTM1, DAAM1, DAB1, DAB2, DAD1, DAPK1, DBI, DBN1, DCN, DCTN3, DCTPP1, DDAH2, DDIT4, DDOST, DDT, DDX39B, DDX46, DEGS1, DENND1A, DENND4A, DENND4C, DGKG, DGKH, DHRS3, DIAPH2, DIP2C, DIPK2A, DLG1, DLG2, DLGAP1, DLGAP2, DMAC1, DMD, DMKN, DNAH11, DNAJB11, DNAJC8, DOCK3, DOCK4, DOCK5, DPH6, DPP6, DPY19L2, DPYD, DRAP1, DSC2, DSCAML1, DST, DTNA, DUSP1, DUSP6, DYM, DYNLL1, DYNLT1, ECI1, ECRG4, EDA, EDF1, EEF1D, EEF2, EFEMP1, EFEMP2, EFNB2, EGFR, EGLN2, EHBP1, EID1, EIF1, EIF2S3, EIF3E, EIF3F, EIF3G, EIF3H, EIF3I, EIF3K, EIF3M, EIF4A1, EIF4A2, EIF4E2, EIF4EBP1, EIF4G2, EIF4G3, EIF5A, EIF6, ELL2, ELN, ELOB, EMB, EMC10, EMILIN1, EMILIN2, EMP2, EMP3, ENTREP2, ENY2, EPAS1, EPB41L4A, ERC1, ERH, ERP29, ERRFI1, ESD, ESR2, ESYT2, ETV6, EVA1B, EVA1C, EXOC4, EXOC6B, EXT1, F5, FAAH2, FABP4, FABP5, FAF1, FAM153A, FAM171A2, FAM177B, FAM185A, FAM32A, FAM89B, FARS2, FAS, FAU, FBLN2, FBLN5, FBN2, FBXL13, FBXL17, FBXL7, FBXO17, FBXO2, FBXO32, FCGRT, FCHSD2, FDPS, FER, FEZ2, FGD4, FHIP1A, FHIT, FIBP, FIS1, FKBP10, FKBP11, FKBP1A, FKBP2, FKBP3, FKBP5, FKBP7, FKBP8, FMN2, FMNL2, FN1, FNDC1, FNDC3B, FOCAD, FOS, FOSL2, FOXO1, FOXO3, FOXP1, FRMPD4, FSCN1, FSTL1, FTL, FTO, FXR1, FXYD1, FXYD7, FZD2, G3BP2, GAB1, GAB2, GABARAPL2, GADD45GIP1, GALNT18, GAREM1, GAS6, GAS7, GATAD1, GBE1, GBF1, GBP2, GCSH, GDI2, GFPT2, GHR, GINM1, GJA1, GLIS3, GLO1, GLRX5, GNAI2, GNAQ, GNB2, GNG10, GNG11, GNG5, GPC3, GPC5, GPHN, GPM6A, GPX3, GPX4, GPX7, GPX8, GRHPR, GRIN2A, GRIP1, GSAP, GSE1, GSTM3, GSTP1, GTF2F1, GTF2H5, GUK1, GYPC, H1-10, H1-3, H2AJ, H2AZ1, H2AZ2, H3-3B, H4C3, H6PD, HADHA, HAS1, HBB, HBM, HBZ, HCFC1R1, HDAC2, HDAC9, HDGFL2, HEBP1, HES4, HEXA, HHIP, HIF1A, HIGD1A, HIGD2A, HINT1, HIVEP2, HIVEP3, HLA-A, HLA-B, HLA-F, HMGA1, HMGB1, HMGB2, HMGN1, HNRNPA0, HNRNPA2B1, HNRNPA3, HNRNPAB, HNRNPD, HNRNPK, HNRNPR, HOXB4, HP, HRH1, HSBP1, HSP90AA1, HSP90B1, HSPA5, HSPA8, HSPB1, HSPB3, HSPB8, HSPD1, HSPE1, HSPG2, HTATSF1, HTRA1, HYAL2, ICAM1, ID2, IER2, IER3, IER3IP1, IER5L, IFI27, IFT22, IGF2, IGFBP3, IGFBP4, IGFBP5, IK, IL11RA, IL15, IL16, IL1R1, IL4R, IL6, IL6R, ILF2, IMMP2L, IMPDH2, INO80, INO80D, INVS, IQCJ-SCHIP1, IRAK3, ISYNA1, ITCH, ITGB1, ITLN1, ITM2B, ITM2C, ITPR2, ITSN2, JAK2, JMJD1C, JPH2, JPT1, JUNB, JUND, KALRN, KANK1, KANK4, KANSL1L, KCNH5, KCNQ1, KCNT2, KCTD8, KDELR1, KDELR2, KDM4C, KLF2, KLF6, KLF9, KMT2C, KPNA2, KRT10, KRT18, KRT7, KRT8, KRTCAP2, L3MBTL4, LAMA2, LAMA4, LAMTOR1, LAPTM4A, LAPTM4B, LARGE1, LARP4B, LDHA, LDHB, LDOC1, LEPROT, LEPROTL1, LGALS1, LGALS2, LGALS3, LMAN1, LMNB1, LMO4, LRBA, LRMDA, LRP4, LRRC37A3, LRRC75A, LRRFIP1, LRRTM3, LSAMP, LSM2, LSM3, LSM4, LSM5, LSM6, LSM7, LSM8, LY6H, MACROD2, MACROH2A1, MAF, MAGED2, MAGI1, MAGI2, MAGI3, MAGOH, MAK, MAMDC2, MAML2, MAML3, MAN1C1, MAP1B, MAP1LC3A, MAP2K2, MAP3K5, MAP3K8, MAP7, MAPK10, MARCHF1, MARCHF3, MARK3, MAST4, MAZ, MB, MBD5, MBNL1, MCC, MCRIP1, MCTP2, MCTS1, MDH1, MECOM, MED13L, MEF2A, MEIS2, MESD, MEST, MET, METRN, METRNL, METTL26, METTL9, MFAP1, MFAP2, MFAP4, MGAT4B, MGAT4C, MGAT5, MGP, MGST1, MGST3, MICAL2, MICOS10, MIMS2, MKLN1, MLEC, MME, MMP2, MMP23B, MMP24OS, MON2, MPST, MRFAP1, MRPL11, MRPL12, MRPL14, MRPL17, MRPL51, MRPL52, MRPS21, MRPS24, MRPS34, MRTFA, MSI2, MSMO1, MSRA, MSRB2, MT-ATP6, MT-CO1, MT-CO2, MT-CO3, MT-CYB, MT-ND3, MT-ND4, MT-ND4L, MT-ND5, MT1A, MT1E, MT1M, MT1X, MT2A, MTHFD1L, MTMR3, MTPN, MTSS1, MVP, MXD4, MYC, MYL12A, MYL12B, MYL6, MYL6B, MYL9, MYO1D, MYO9A, MYOZ2, MZT2A, MZT2B, N4BP2L2, NAA10, NAALADL2, NABP1, NALF1, NAMPT, NAP1L1, NASP, NAT14, NAV3, NAXE, NBEA, NBEAL1, NBPF19, NCOA1, NCOA2, NDN, NDUFA11, NDUFA13, NDUFA7, NDUFAB1, NDUFAF3, NDUFB10, NDUFB11, NDUFB2, NDUFB5, NDUFB7, NDUFB8, NDUFC1, NDUFC2, NDUFS5, NDUFS6, NDUFS8, NEDD4L, NEDD8, NF1, NFAT5, NFKB1, NFKBIA, NFKBIZ, NGRN, NHERF2, NHERF4, NHP2, NICOL1, NIFK, NIPSNAP1, NLGN1, NME1, NME4, NMU, NNMT, NOD1, NONO, NOP10, NPAS2, NPAS3, NPC2, NPDC1, NPNT, NPPB, NPR3, NPW, NPY, NR2F2, NR3C2, NREP, NRP2, NSA2, NSG1, NSMCE2, NT5DC2, NTN1, NTNG1, NUCKS1, NUCLEOLIN, NUDC, NUSAP1, NUTF2, NXPH2, OAZ1, OBSL1, OCIAD1, ODC1, OGN, OLFML1, OLFML3, OOEP, OSMR, OSR1, OST4, OSTC, P3H4, P4HA2, PA2G4, PABPN1, PAFAH1B3, PAN3, PARD3, PARD3B, PARK7, PARP1, PARP8, PATJ, PBX1, PCBP1, PCBP3, PCLAF, PCNX2, PCOLCE, PCOLCE2, PCSK5, PDAP1, PDCD5, PDCD6, PDCD7, PDE4B, PDE4D, PDE4DIP, PDE7B, PDE8A, PDGFA, PDGFRL, PDIA3, PDIA4, PDIA6, PDLIM2, PDLIM5, PDLIM7, PDS5A, PDSS2, PDXDC1, PDZD2, PDZRN4, PEAK1, PEG10, PEG3, PER1, PERP, PET100, PEX5L, PFDN5, PFN1, PFN2, PGAM2, PGCKA1, PGLS, PGRMC1, PHACTR1, PHB1, PHB2, PHPT1, PHYHIP, PIAS1, PICALM, PIM1, PIN1, PIP5K1B, PKHD1L1, PLA2G2A, PLAC9, PLAT, PLCB1, PLD3, PLEKHA5, PLEKHA6, PLEKHA7, PLEKHG1, PLEKHJ1, PLEKHO1, PLIN2, PLN, PLS3, PLXDC2, PLXNA4, PMEPA1, PMF1, PMP22, PNN, PODXL, POLR1D, POLR2G, POLR2I, POLR2J, POLR2K, POMP, POSTN, PPARGC1B, PPDPF, PPIA, PPIB, PPIC, PPM1G, PPP1CB, PPP1R13B, PPP1R14B, PRDX1, PRDX4, PRDX5, PRELID1, PRG4, PRICKLE2, PRKCA, PRKCE, PRKCSH, PRKD1, PRKG1, PRKN, PRMT1, PRP4K, PRR5, PRSS23, PRSS35, PRXL2A, PSD3, PSENEN, PSIP1, PSMA1, PSMA2, PSMA4, PSMA6, PSMA7, PSMB1, PSMB2, PSMB3, PSMB4, PSMB5, PSMB6, PSMB9, PSMD8, PSMD9, PSME1, PTGES3, PTGIS, PTK2, PTMA, PTMS, PTN, PTOV1, PTP4A2, PTPN13, PTPRE, PTPRJ, PTPRK, PTPRQ, PTPRT, PTTG1, PXDN, PXMP2, PYCR1, PYURF, QPRT, RAB11FIP3, RAB13, RAB31, RAB34, RAB5C, RAB8A, RABAC1, RABGAP1L, RAC1, RAD21, RAD50, RAD51B, RALBP1, RALGAPA2, RAMP1, RAMP2, RAN, RANBP1, RAPH1, RARRES1, RARRES2, RASGEF1B, RASSF8, RBIS, RBM4, RBM47, RBM8A, RBMS1, RBP4, RBP7, RBX1, RCN1, RCN2, RDH10, RERG, RETREG1, REV3L, RFC1, RFX2, RFX3, RGS10, RHOA, RHOC, RIC1, RIC3, RIGI, RNASE1, RNASE4, RNASEH2C, RNF24, RNF7, ROMO1, ROR1, ROR2, RORA, RPL13A, RPL21, RPL22L1, RPL26L1, RPL27, RPL31, RPL34, RPL35, RPL36, RPL36AL, RPL37A, RPL38, RPL4, RPL41, RPL7L1, RPLP2, RPP21, RPS10, RPS11, RPS15, RPS16, RPS19, RPS20, RPS21, RPS25, RPS27, RPS28, RPS29, RPS6KA2, RPS6KA3, RRBP1, RSL1D1, RSL24D1, RSPO3, RTF2, RTRAF, RUNX1, RWDD1, RYR2, S100A10, S100A11, S100A16, S100A6, SAMD1, SAMD12, SAMD4A, SAP18, SARAF, SARNP, SASH1, SAT1, SBF2, SBSPON, SCAND1, SCFD2, SCG5, SCMH1, SCOC, SDF4, SDHD, SEC11A, SEC24B, SEC61B, SEC61G, SELENOH, SELENOW, SEM1, SEMA3C, SEMA3D, SEPTIN11, SEPTIN7, SERBP1, SERF2, SERPINE2, SERPING1, SERPINH1, SESN1, SET, SF3B5, SF3B6, SFPQ, SFRP1, SFRP2, SFRP5, SGK1, SGMS2, SGPP2, SH3BGRL, SH3BGRL3, SH3BP5, SH3D19, SH3RF2, SIK2, SIK3, SIMC1, SIPA1L1, SIPA1L3, SIVA1, SKP1, SLC24A3, SLC25A12, SLC25A3, SLC25A37, SLC25A5, SLC25A6, SLC26A3, SLC27A4, SLC28A3, SLC2A1, SLC2A3, SLC2A4RG, SLC35D4, SLC39A10, SLC39A14, SLC39A8, SLC41A2, SLC47A1, SLC4A4, SLC7A2, SLC9C1, SLCO3A1, SLIT2, SLIT3, SLMAP, SLPI, SMARCB1, SMARCE1, SMIM26, SMIM7, SMS, SMURF1, SMYD3, SNRPB, SNRPB2, SNRPC, SNRPD1, SNRPD2, SNRPE, SNRPF, SNRPN, SNU13, SNX25, SNX3, SOD1, SOD2, SORBS2, SOS1, SOSTDC1, SOX5, SOX6, SPACA6, SPARC, SPATS2L, SPCS1, SPDYE2, SPDYE5, SPIDR, SPINT2, SPOCK1, SPOCK2, SPON2, SPP1, SPRR2F, SPTSSA, SQLE, SRM, SRP14, SRP9, SRRM2, SRSF1, SRSF9, SSBP1, SSBP4, SSH2, SSR2, SSR3, SSR4, ST13, ST6GAL1, STAG1, STAT3, STEAP1, STEAP1B, STEAP2, STK3, STMP1, STUB1, STX16, STXBP5, SUB1, SULT1E1, SUMO2, SUPT4H1, SUSD6, SVBP, SVEP1, SYNE1, SYNE2, SYPL1, TACC1, TAF10, TAGLN, TALDO1, TANC1, TBC1D2B, TBC1D5, TBC1D8, TBCA, TCAP, TCEA1, TCEA2, TCEAL7, TCEAL8, TCF12, TFPI2, TGFB3, TGFBR2, THADA, THBD, THRB, THY1, TIA1, TIAM1, TIMM13, TIMM23B, TIMM8B, TIMP1, TINAGL1, TKT, TLE5, TLL1, TLN1, TM7SF2, TMA7, TMBIM4, TMCC1, TMED2, TMED4, TMED9, TMEFF2, TMEM132A, TMEM141, TMEM14B, TMEM14C, TMEM165, TMEM18, TMEM256, TMEM35B, TMEM88, TMEM9, TMEM98, TMOD3, TMPO, TMSB10, TMTC2, TNFAIP2, TNFSF14, TNNI1, TNNT1, TNXB, TOMM20, TOMM22, TOMM5, TOMM6, TOP2A, TP53I13, TPI1, TPM2, TPM4, TPR, TPRKB, TRAPPC1, TRAPPC2L, TRAPPC5, TRAPPC9, TRIM28, TRIO, TRIR, TRMT112, TRNP1, TRPC1, TRPM3, TRPM7, TSC22D3, TSPAN3, TSR3, TSTD1, TTC28, TTC7A, TTN, TUBA1B, TUG1, TWIST1, TXNDC12, TXNDC17, TXNDC5, TXNL1, TXNL4A, TXNRD1, UBAP1, UBB, UBC, UBE2C, UBE2E2, UBE2E3, UBE2I, UBE2M, UBE2S, UBE2V1, UBE3C, UBL5, UBR3, UBXN1, UCHL1, UFC1, ULK4, UMAD1, UPK3BL1, UQCR10, UQCR11, UQCRB, UQCRH, USP32, USP34, USP39, USP53, USP54, USP9Y, UTRN, UTY, UXT, VAMP2, VASN, VAT1L, VCAN, VDAC1, VDAC2, VEGFB, VIPR2, VKORC1, VMP1, VPS13B, VPS13D, VPS28, VPS35, VSIG2, VTI1A, VWA8, WASF2, WBP1, WDPCP, WDR7, WDR83OS, WFDC2, WNT2B, WSB1, WWC1, WWOX, XAF1, XKR6, XPO5, XPR1, XRCC5, YAP1, YBX1, YIF1A, YIPF3, YIPF5, YWHAB, YWHAE, YWHAH, YWHAQ, YWHAZ, YY1, ZBTB16, ZBTB7C, ZC3H12A, ZC3H15, ZEB2, ZFAND3, ZFP36, ZFP36L2, ZFPM2, ZHX2, ZMYM4, ZNF22, ZNF407, ZNF428, ZNF503, ZNF511, ZNF565, ZNF580, ZNF609, ZNF90, ZNHIT1, ZSWIM6

Column: EMS171839-supplement-Supplementary_Table_3.xlsx-supplementary_table3_Mesothelia-Gene
Caption: three epicardial subclusters expressed well-established epicardial signature genes KRT19, RARRES2, UPK3B, WT1 and BNC1 (**Supplementary Tables 3**)
Genes (95): ALDH1A2, AQP1, BCHE, BICDL1, BNC2, C19orf33, C1R, C3, CALB2, CCDC80, CD200, CDON, CFB, CFH, CFI, CLDN1, CLDN15, CLIC3, COBLL1, CPA4, CRIM1, CXADR, CXCL14, DAPK1, DMKN, ECRG4, EFEMP1, EFNA5, ERRFI1, EZR, FLRT3, FRAS1, GFPT2, GPM6A, GPRC5A, HAS1, HP, IGFBP5, IL18, INMT, ITLN1, KCNT2, KLK11, KRT18, KRT19, KRT7, KRT8, LRP2, MCTP2, MEDAG, MSLN, MT1E, MYRF, NTNG1, PARD6B, PDPN, PERP, PKHD1L1, PLA2G2A, PLLP, PRG4, PROCR, PTGIS, PTPRF, PTPRQ, RARRES1, RARRES2, RASSF7, RBP4, RDH10, ROR2, S100A10, SBSPON, SEMA3C, SFRP2, SFRP5, SLC39A8, SLC4A4, SLIT3, SLPI, SULF1, SYT4, TFPI2, TGM1, TIMP1, TLL1, TM4SF1, TMEM176A, TMEM176B, TNNT1, UPK1B, UPK3B, WT1, WWC1, ZBTB7C

Column: EMS171839-supplement-Supplementary_Table_8.xlsx-epicardial_markers_library_EPI-gene; EMS171839-supplement-Supplementary_Table_8.xlsx-UPK3Bpos_epicardial_markers_lib-gene
Caption: epicardial cells using precision, recall and F-score (Fig. 4c, Extended Data Fig. 4 and **Supplementary Table 8**)
Genes (684): AADAC, AAMDC, ABI3BP, ABLIM2, ACKR3, ADAMTS1, ADAMTS15, ADAMTS3, ADAMTS5, ADAMTS6, ADAMTS9, ADGRD1, ADI1, ADIRF, AEBP1, AFAP1, AFDN, AFF1, AGBL4, AHNAK, AHSP, ALDH1A2, ALDH1A3, ALKAL2, ALKBH7, ALOX15, AMOTL2, ANKRD29, ANKS1B, ANTXR1, ANXA1, ANXA2, ANXA3, ANXA8, AOX1, APLP2, APOO, AQP1, ARAP2, ARFGEF3, ARHGAP18, ARHGAP22, ARHGAP32, ARHGAP44, ARHGEF28, ARHGEF3, ARID5B, ARL4D, ARMC9, ARNT2, ASH2L, ASPHD1, ASS1, ATP1A1, ATP1B1, ATP1B3, ATRNL1, AXL, B4GALT5, BAIAP2L1, BCAM, BCHE, BCO2, BCR, BEX2, BEX3, BICC1, BICDL1, BIRC3, BMP3, BMP4, BMPR1B, BNC1, BNC2, BSG, BST1, C19orf33, C1QL1, C1QTNF3, C1R, C1RL, C1S, C3, C5orf15, CA1, CA11, CA12, CA3, CA9, CACHD1, CACNA2D3, CADPS2, CALB2, CAMSAP2, CARHSP1, CARMIL1, CARNS1, CAST, CAV2, CBLN2, CCBE1, CCDC80, CCL2, CCN1, CCN2, CCNYL1, CD151, CD200, CD47, CD55, CDC42EP1, CDH11, CDH3, CDK14, CDKN1C, CDON, CEBPB, CEBPD, CFAP69, CFB, CFH, CFI, CFTR, CGN, CHAC1, CHCHD3, CHI3L1, CHP1, CHPF, CHRM3, CITED2, CLDN1, CLDN15, CLIC3, CLIC4, CLIP4, CLTB, CMTM4, CNKSR3, CNTN4, COBL, COBLL1, COL11A1, COL14A1, COL18A1, COL26A1, COL4A5, COL4A6, COL6A1, COL6A2, COL8A1, COL8A2, COL9A3, COLEC12, COPZ2, COXFA4L3, CPA4, CPB1, CPE, CPLX1, CPXM1, CRACDL, CRB2, CREB5, CRIM1, CRIP1, CRLS1, CRY1, CSDC2, CST6, CTTN, CTXN1, CUTA, CUX1, CXADR, CXCL1, CXCL14, CXCL6, CYB5A, CYSTM1, DAAM1, DAPK1, DCN, DDX10, DHRS3, DISP1, DLG1, DLGAP1, DLGAP2, DMKN, DNAJB9, DOCK11, DPP4, DPP6, DPYD, DPYSL3, DRC11, DSC2, DSC3, DSCAML1, DUSP1, DYNC2H1, ECRG4, EFEMP1, EFEMP2, EFHC1, EFNA5, EFNB2, EGFL6, EGFR, EIF3M, EIF4EBP1, EMILIN2, EMP1, EMP2, ENO1, ENTREP2, EPB41L4A, EPHB6, ERRFI1, EVA1C, EZR, FAAH2, FABP4, FABP5, FAM107B, FAM110C, FAM153A, FAM177B, FAM221A, FAS, FBXL13, FBXO2, FEZ2, FGF9, FGFR1OP2, FHIP1A, FIS1, FKBP11, FKBP2, FLRT2, FLRT3, FMN2, FNDC1, FOS, FOSB, FOSL2, FRAS1, FRMPD4, FXYD7, GABRB2, GALNT9, GAS1, GAS6, GBP1, GCHFR, GCNT1, GFPT2, GJA1, GLI2, GLS, GPC3, GPCPD1, GPM6A, GPRC5A, GRB7, GRIN2A, GRIP1, GSDME, GSTM3, GXYLT2, H6PD, HAS1, HBB, HBM, HCFC1R1, HEBP1, HEG1, HHIP, HIF1A, HILPDA, HIVEP3, HK2, HP, HPCAL1, HRH1, HSBP1L1, HSPA5, HTRA1, ID1, ID2, ID4, IER2, IER3, IFITM2, IFITM3, IGF2BP2, IGFBP4, IGFBP5, IGFBP6, IL15, IL18, IL1R1, IL6, IL6ST, INMT, IRAK3, ISOC2, ITGA3, ITGB8, ITLN1, ITM2C, JUN, KANK4, KCNH5, KCNT2, KCTD8, KDM5B, KDR, KIF22, KLF6, KLK11, KLK5, KLK8, KREMEN2, KRT18, KRT19, KRT5, KRT7, KRT8, LAMA3, LAMA4, LAMA5, LAMB1, LGALS2, LGALS3, LGALS3BP, LGALS8, LMAN1, LMO4, LRP1, LRP2, LRRC1, LRRN4, LSAMP, LURAP1L, LY6E, LY6H, MAGI2, MAL2, MAN1C1, MAP3K5, MAP3K8, MARCHF1, MARCHF3, MARK3, MAST4, MCC, MCTP2, MEDAG, MEGF6, MEIS2, MEST, MET, MFSD2A, MGARP, MGAT4C, MGP, MGST1, MICAL2, MME, MMP23B, MMP24OS, MORF4L2, MRPL33, MSLN, MSMO1, MST1, MT1E, MT1M, MT1X, MT2A, MTHFD1L, MUC16, MYC, MYO1D, MYO5B, MYOF, MYRF, NABP1, NALF1, NAMPT, NAXE, NEBL, NECAB1, NECTIN2, NEDD4L, NEO1, NFKBIA, NFKBIZ, NHERF1, NHERF4, NHSL1, NINL, NLGN1, NMU, NNMT, NPC2, NPNT, NPR3, NPW, NPY, NRG4, NRP2, NSG1, NTM, NTNG1, NUCB2, NUPR1, NXPH2, OAT, OBSL1, ODC1, OGN, OLFML1, OOEP, OSR1, OSTC, P4HA2, P4HTM, PAPPA, PARD3B, PARD6B, PATJ, PAWR, PBX1, PCBP3, PCLO, PCNX2, PCOLCE2, PCP4, PCSK5, PDE4B, PDGFC, PDGFD, PDGFRL, PDIA3, PDLIM4, PDPN, PDZD2, PDZK1IP1, PDZRN4, PEG3, PERP, PGM2, PGRMC1, PHACTR1, PHGDH, PHLPP2, PHYHIP, PIEZO2, PIK3R1, PIM1, PKHD1L1, PLA2G12A, PLA2G2A, PLAAT4, PLAC9, PLEKHA6, PLEKHA7, PLEKHH2, PLIN2, PLLP, PLOD2, PLP2, PLXNA4, PMP22, PNRC1, PODXL, PPIB, PPP4R1, PRDX5, PRDX6, PRG4, PRICKLE2, PRKCI, PRKD1, PROCR, PROS1, PRR5, PRSS23, PTGIS, PTGS1, PTPN13, PTPN14, PTPRF, PTPRQ, PTPRT, PWWP3A, QPRT, RAB11FIP1, RAB17, RAB7B, RABAC1, RAMP1, RARRES1, RARRES2, RASSF7, RASSF8, RBFOX1, RBP4, RBP7, RCN1, RDH10, RDH14, REC8, REEP1, RERG, RFX2, RIC3, RNF24, RNH1, ROBO3, ROR1, ROR2, RORA, RPL13A, RPL34, RPL41, RPRM, RPS19, RPS6KA3, RRAS2, RSPO1, RSRP1, S100A10, S100A16, S100A6, SAMD12, SAMD5, SARAF, SAT1, SBSPON, SCG5, SDC4, SELENBP1, SEMA3B, SEMA3C, SEMA3D, SERPINB9, SERPING1, SERPINH1, SEZ6L2, SFRP2, SFRP5, SGK1, SGMS2, SGPP2, SH3BP5, SIK3, SIMC1, SLC16A1, SLC20A1, SLC24A3, SLC25A6, SLC28A3, SLC2A1, SLC38A2, SLC39A10, SLC39A8, SLC41A2, SLC47A1, SLC4A4, SLC7A2, SLC7A8, SLIT2, SLIT3, SLPI, SMARCD3, SMOC2, SMPD3, SMTNL2, SNCA, SNCAIP, SND1, SNX24, SNX25, SOCS3, SOSTDC1, SOX6, SPACA6, SPARC, SPINT2, SPOCK2, SPRR2F, SPRY1, SPTAN1, SQLE, ST3GAL5, ST6GAL1, STEAP1, STEAP2, SULF1, SULF2, SVEP1, SWI5, SYNE1, SYPL1, SYT1, SYT4, TBC1D2B, TBX18, TCEAL4, TCEAL9, TECRL, TFG, TFPI2, TFRC, TGFB3, TGM1, THBD, TIAM1, TIMP1, TLL1, TM4SF1, TM7SF2, TM7SF3, TMED10, TMED3, TMEM132A, TMEM141, TMEM165, TMEM176A, TMEM176B, TMEM37, TMEM88, TMEM98, TMOD3, TMSB4X, TMTC2, TNFAIP2, TNFRSF11B, TNFRSF12A, TNFRSF8, TNFSF14, TNNT1, TNXB, TOB1, TOR1AIP2, TPBG, TPM2, TRNP1, TSPAN3, TSPAN4, TSPAN5, TSTD1, TWIST1, TXNRD1, UAP1, UBC, UBE2E2, UCHL1, UPK1B, UPK3B, VASN, VAT1L, VGLL3, VSIR, WFDC2, WNT2B, WT1, WTAP, WWC1, XPO5, YAP1, ZBTB7C, ZC3H12A, ZFAND6, ZFHX4, ZFP36, ZFP36L1, ZFPM2, ZNF503, ZNF90
